Paper: PMC7662689
Source: Rummagene, which extracts columns of genes from supplementary tables. Genes are given as human symbols even where the study used another organism, and not in the table's order.

Column: Table_3.xlsx-Sheet1-Unnamed_6
Caption: Click here for additional data file
Genes (1838): A2M, ABCB1, ABCB6, ABCC10, ABCC9, ABHD3, ABI3BP, ABLIM2, ACACB, ACADS, ACAN, ACAT1, ACKR1, ACP6, ACTA2, ACTG2, ACTN1, ACTR3B, ACTR5, ACVR2B, ACVRL1, ACYP1, ADA2, ADAMDEC1, ADAMTS1, ADAMTS12, ADAMTSL1, ADAMTSL4, ADARB1, ADAT2, ADCY5, ADCY9, ADGRG1, ADGRL2, ADH1C, ADTRP, AFF1, AFF4, AFG3L2, AFMID, AGAP3, AGAP6, AGMAT, AGPAT4, AHCY, AHCYL2, AHNAK, AHNAK2, AIRIM, AJUBA, AKAP12, AKAP13, AKAP19, AKAP6, AKR1B10, AKT3, ALDH4A1, ALDOB, ALKBH2, ALKBH6, AMMECR1, AMOTL1, AMPD2, ANGPT1, ANK2, ANK3, ANKRD10, ANKRD13B, ANKRD13D, ANKRD16, ANKRD44, ANKS6, ANKZF1, ANLN, ANO9, ANPEP, ANTXR2, AOC1, AOC3, AP1S1, APBB1, APBB1IP, APC, APLN, APOBEC1, APOBR, APPL2, ARFGAP1, ARHGAP10, ARHGAP15, ARHGAP24, ARHGAP25, ARHGAP31, ARHGAP42, ARHGAP44, ARHGEF17, ARHGEF18, ARHGEF19, ARHGEF25, ARHGEF26, ARHGEF37, ARHGEF39, ARHGEF6, ARHGEF9, ARID3A, ARL14, ARL4D, ARL6IP4, ARMC10, ARMCX1, ARNT2, ARRDC4, ASAP3, ASB2, ASB9, ASCL2, ASNS, ASXL1, ATAT1, ATF3, ATG9B, ATL1, ATOSA, ATOSB, ATP11A, ATP2A3, ATP2B1, ATP2B4, ATP5F1A, ATP6V1C2, ATP6V1F, ATP8B1, ATP8B2, ATXN7L2, AUNIP, AURKA, AVPI1, AXIN2, AXL, AZGP1, B3GALT4, B3GNT5, B3GNT7, B4GALNT3, B4GALT1, BAG2, BBC3, BBLN, BCAR3, BCAS1, BCL10, BCL2, BCL2L1, BCL2L2, BDKRB2, BEX4, BHLHE41, BID, BIN2, BIRC5, BMAL2, BMERB1, BMP2, BMP2K, BMPR1A, BNC2, BOC, BOD1, BORA, BRAT1, BRCA2, BRICD5, BTC, BTK, BTNL3, BTNL8, BUB1, BYSL, C15orf62, C1QTNF3, C1orf115, C1orf21, C1orf210, C1orf35, C2, C21orf58, C2CD4A, C2orf15, C3orf18, C3orf70, C5orf34, CA11, CA12, CA2, CAB39, CACNA1C, CACNA1D, CACNA1H, CACNA2D1, CACNB2, CAD, CADM1, CALD1, CALM1, CAMK2D, CAMK2G, CAMK4, CAP2, CAPN10, CAPN12, CAPN13, CAPN2, CARD14, CARMIL3, CASD1, CASZ1, CAV1, CAVIN1, CAVIN2, CBFB, CBX2, CBX4, CBX6, CBX7, CBX8, CC2D2A, CCDC150, CCDC57, CCDC68, CCDC69, CCDC80, CCDC9B, CCL21, CCNB1, CCNB1IP1, CCNF, CCNG2, CCNI2, CCNL2, CCNO, CCNP, CCNYL1, CCR7, CD163L1, CD180, CD1D, CD209, CD27, CD302, CD36, CD37, CD46, CD48, CD79A, CD83, CD96, CDC14A, CDC25B, CDC25C, CDC42EP3, CDC45, CDC50B, CDCA3, CDCA4, CDCA5, CDCA7, CDCA8, CDH3, CDHR5, CDK10, CDK4, CDK5, CDK5RAP1, CDKL1, CDKN1A, CDKN2B, CDKN3, CDON, CEACAM1, CEACAM7, CEL, CELF2, CELSR3, CEMIP, CENATAC, CENPA, CENPH, CENPI, CENPN, CEP55, CEP72, CEP83, CEP95, CES2, CFAP157, CFAP251, CFAP263, CFAP92, CFB, CFD, CFH, CFL2, CGN, CGREF1, CHAC1, CHAF1B, CHCHD6, CHD3, CHDH, CHI3L1, CHKB, CHMP1B, CHMP4C, CHP2, CHPF, CHST15, CHTF18, CIMIP2C, CIPC, CITED2, CKAP2, CKS1B, CKS2, CLBA1, CLDN1, CLDN2, CLDN23, CLEC3B, CLIC2, CLIC4, CLIC5, CLIP1, CLIP3, CLIP4, CLK2, CLMN, CLMP, CLU, CMBL, CMSS1, CMTM8, CNKSR1, CNN1, CNNM2, CNNM4, CNRIP1, CNST, COA1, COL10A1, COL11A1, COL14A1, COL4A5, COL7A1, COLEC12, COMP, COX19, COX7A1, COXFA4L3, CPA3, CPEB2, CPEB3, CPEB4, CPED1, CPM, CPNE1, CPNE5, CPNE7, CPNE8, CPOX, CPQ, CPSF4, CPXM1, CPXM2, CRACD, CREM, CRIPTO, CRISPLD2, CRY2, CRYAB, CRYBG3, CSE1L, CSF1, CSPG4, CSRNP1, CSRP1, CST1, CSTF1, CTHRC1, CXCL12, CXXC5, CYBRD1, CYLD, CYP27B1, CYP2B6, CYP2S1, CYRIA, CYTH1, DAAM2, DACH1, DACT3, DBF4B, DBNDD1, DCAF13, DCLK2, DCN, DCUN1D5, DDIAS, DDR2, DDX11, DDX27, DDX31, DDX39B, DDX55, DDX56, DENND1C, DENND2A, DENND2B, DENND5A, DEPDC1B, DES, DFFB, DGAT2, DGLUCY, DHDDS, DHRS11, DHRS9, DHX34, DIAPH3, DIP2C, DISP1, DISP2, DIXDC1, DKC1, DLC1, DLL4, DMD, DMPK, DMXL1, DNAAF11, DNAAF5, DNAAF9, DNAH14, DNAJB4, DNAJB5, DNAJC18, DNMT3B, DOCK10, DOCK2, DPEP1, DPH7, DPM2, DPT, DPYD, DPYSL3, DSC2, DSCC1, DSN1, DST, DSTN, DTNB, DTX1, DTX2, DTX3, DTYMK, DUS4L, DUSP1, DUSP5, DXO, DYNC2H1, DYNLT2, DYSF, DZIP1, E2F1, E2F5, E2F7, EAF2, EBF1, EBF4, EBPL, ECE1, ECE2, ECT2, EDIL3, EDN3, EDNRB, EFNA3, EFNA4, EFS, EGFL6, EGFR, EGR1, EHBP1L1, EHD2, EHMT2, EID1, EIF2S2, EIF4E3, ELL2, ELOVL6, EME1, EMILIN1, EML1, EMP1, ENC1, ENDOD1, ENGASE, ENPP2, ENTPD5, ENTR1, EPAS1, EPB41L3, EPHA1, EPHA2, EPHA3, EPHB4, EPHX4, EPM2A, ERGIC3, ERLN, ERRFI1, ESM1, ESPL1, ETFDH, ETS1, ETV4, ETV7, EVA1A, EVC, EVI2B, EVPL, EXO1, EXOSC2, EXOSC3, EXOSC5, EXOSC8, EXT1, EZH2, EZR, F13A1, F2RL1, FAAH2, FABP6, FAM107A, FAM107B, FAM117A, FAM13B, FAM161B, FAM227A, FAM89A, FANCA, FANCB, FANCF, FANCG, FAS, FASTKD4, FAT4, FAXDC2, FBLIM1, FBLN1, FBLN5, FBXL5, FBXL6, FBXL7, FBXO30, FBXO32, FBXO41, FCMR, FECH, FEM1C, FERMT2, FEZ1, FEZ2, FFAR4, FGD4, FGF7, FGFR1, FGFR2, FGFRL1, FGL2, FHIP1A, FHL1, FIRRM, FJX1, FKBP5, FLAD1, FLI1, FLNA, FLNB, FLNC, FLRT2, FLVCR1, FLVCR2, FMO5, FNBP1, FNIP2, FOLR2, FOS, FOSB, FOSL2, FOXF1, FOXF2, FOXN3, FOXO1, FOXQ1, FOXS1, FRMD3, FRMD4A, FRMD4B, FRY, FTSJ1, FUCA1, FUT1, FXYD5, FXYD6, FYCO1, FZD4, FZD7, GAB1, GABARAPL1, GABRE, GALNT12, GALNT6, GARIN5A, GAS7, GATD1, GCNT3, GDPD5, GEM, GEN1, GIMAP1, GIMAP6, GIMAP7, GIMAP8, GINS1, GIT1, GJC1, GLI3, GLIPR2, GLTP, GNA11, GNA13, GNAI1, GNAL, GNAQ, GNAZ, GNB4, GNG11, GNG2, GNL3, GNPDA1, GOLM1, GPA33, GPC6, GPD1L, GPD2, GPM6B, GPR143, GPR157, GPR183, GPR37L1, GPRASP1, GPRASP2, GPT, GPT2, GPX3, GRAMD1A, GRAMD2A, GRAMD2B, GRHL1, GRHL3, GRIN2B, GRIN2D, GRINA, GRPEL2, GSN, GSTM2, GSTM3, GTF2IRD1, GTF3A, GTPBP3, GTSE1, GUCA2A, GUCY1A1, GYPC, H2AC25, HACD1, HACD4, HAGHL, HAUS5, HBEGF, HCFC2, HCLS1, HCN3, HDAC10, HDAC4, HDAC9, HECTD2, HEG1, HERC1, HERC3, HES6, HGH1, HHLA2, HIGD1A, HILPDA, HIPK3, HJURP, HK2, HKDC1, HLX, HM13, HMCN2, HMGB3, HMMR, HNF1A, HOOK2, HOXB8, HPGD, HROB, HSD11B2, HSD17B2, HSD17B6, HSD17B7, HSF4, HSPA2, HSPB6, HSPB8, HTR1D, HVCN1, ICA1, IER5L, IFITM1, IFITM3, IFT56, IGFBP6, IKZF1, IL10RA, IL11RA, IL15RA, IL16, IL17RB, IL1R2, IL20RA, IL6R, IL6ST, ILK, IMPDH1, INHBA, INKA2, INPP5A, INTS13, INTS8, IQGAP2, IQGAP3, IRAG1, IRF4, ITGA1, ITGA5, ITGA7, ITGA8, ITGAL, ITGB3, ITIH5, ITK, ITM2A, ITM2C, ITPKB, ITPR1, ITPRID2, JADE3, JAG2, JAM2, JAM3, JAML, JAZF1, JCAD, JCHAIN, JMY, JOSD1, JPH2, KANK2, KAT2A, KAT2B, KATNAL1, KCNH8, KCNJ14, KCNMA1, KCNMB1, KCNN3, KCTD12, KCTD13, KCTD9, KHDC4, KIAA0232, KIAA0513, KIAA1549, KIAA1614, KIF12, KIF13A, KIF13B, KIF18A, KIF18B, KIF1C, KIF20A, KIF24, KIF2C, KIF4A, KIFC1, KIFC2, KIT, KLF10, KLF13, KLF3, KLF4, KLF6, KLF9, KLHDC8B, KLHL17, KLHL35, KLHL5, KLHL6, KLK10, KLK6, KNOP1, KNSTRN, KRT20, KRT23, KRT80, LAGE3, LAMA1, LAMA3, LAMB2, LARGE1, LARGE2, LATS2, LCP1, LDHD, LDLR, LDOC1, LEPR, LETMD1, LGALS2, LGALS4, LGALSL, LGI4, LGR4, LHFPL2, LIMA1, LIME1, LIMS2, LIPH, LITAF, LIX1L, LMO2, LMOD1, LMTK3, LPAR1, LPIN3, LPP, LRP11, LRP8, LRRC1, LRRC19, LRRC36, LRRC8C, LRRN2, LRRN4CL, LSAMP, LSP1, LTB, LTBP4, LTF, LUC7L, LYPD8, LYST, LZTS3, MAB21L2, MACC1, MAD2L1, MAD2L2, MAFF, MAGEH1, MAGI2, MALL, MAN1C1, MAOA, MAOB, MAP1A, MAP1B, MAP3K21, MAP4K1, MAPK15, MAPK6, MARCHF2, MARCHF8, MARCHF9, MASTL, MATN2, MBNL1, MCAM, MCC, MCL1, MCM10, MDFI, MEF2A, MEF2C, MEF2D, MEIS1, MEIS2, MELK, MEST, METAP1D, METTL1, MEX3A, MFAP4, MFAP5, MFN2, MFSD12, MFSD6L, MGLL, MICAL2, MIDEAS, MIDN, MIER1, MIER3, MIIP, MITF, MLLT11, MLXIPL, MMP11, MMP28, MMP7, MMRN2, MMS22L, MN1, MOB3A, MOB3B, MOCS3, MPDZ, MPEG1, MRGBP, MRGPRF, MRI1, MRM1, MROH6, MRPL17, MRPL53, MSH5, MSN, MSRB3, MST1, MSX1, MT1E, MT1F, MT1G, MT1X, MT2A, MTBP, MTERF3, MTFR2, MTG2, MTHFD1L, MTHFD2, MTM1, MTMR10, MTMR9, MTRF1, MTURN, MTUS1, MUC12, MUC13, MXD1, MXI1, MXRA7, MYADM, MYBL2, MYC, MYCT1, MYH11, MYL6, MYL9, MYLK, MYO1A, MYO1C, MYO1E, MYO5A, MYO9A, MYOCD, MYZAP, NAAA, NACC2, NANP, NAP1L5, NARF, NAT9, NBEAL1, NBEAL2, NBPF1, NCAM1, NCKAP1L, NCOA1, NCS1, NDN, NDRG2, NDRG4, NEBL, NEDD4L, NEDD9, NEGR1, NEIL3, NEK1, NEK2, NEK8, NELFCD, NEO1, NEXN, NFASC, NFATC1, NFE2L3, NFIC, NFKBIA, NFS1, NFXL1, NIBAN1, NIT2, NKD2, NKRF, NKX2-3, NLE1, NME1, NOB1, NOCT, NOD2, NOP2, NOP56, NOTUM, NPEPL1, NPFFR1, NPIPB5, NPR1, NPR2, NPRL3, NPTN, NR2C2AP, NR3C1, NR3C2, NR4A1, NR4A2, NR4A3, NR5A2, NRP2, NSUN5, NT5DC2, NT5DC3, NTMT1, NTN1, NUAK2, NUDCD1, NUF2, NUFIP1, NUP37, NUP43, NUP62CL, NUTF2, NXN, NXPE3, NXPE4, OGFR, OGT, OLFM1, OLFML1, OLFML2A, OLFML3, ONECUT2, ORC6, OSBPL1A, OSBPL3, OTUB2, OVGP1, OXLD1, P2RY1, P2RY8, P3H2, PABPC1, PABPC1L, PACC1, PACSIN2, PADI2, PAFAH1B3, PAG1, PALB2, PALLD, PALM, PAM16, PAMR1, PAPSS2, PAQR4, PAQR5, PARD3B, PARD6G, PARM1, PARPBP, PARVA, PBX1, PBX3, PBX4, PBXIP1, PCDH7, PCDHGC3, PCED1A, PCID2, PCSK5, PCSK7, PCSK9, PDCD2L, PDCD4, PDCD5, PDE1A, PDE2A, PDE3A, PDE3B, PDE4D, PDE5A, PDE9A, PDGFD, PDGFRA, PDK4, PDLIM3, PDLIM7, PDRG1, PDX1, PDZRN3, PELI2, PER1, PER3, PERP, PFKFB4, PGCKA1, PGGHG, PGM1, PGM5, PHLDB2, PHLPP2, PID1, PIF1, PIGL, PIGU, PIK3CD, PIK3CG, PILRB, PIM1, PIMREG, PINK1, PIP5K1C, PITPNM3, PITX2, PIWIL4, PJA2, PKD2, PKIB, PKMYT1, PKP1, PLAC8, PLAGL2, PLCD1, PLCD3, PLCD4, PLCE1, PLCG1, PLCG2, PLCL2, PLCXD1, PLEKHA8, PLEKHG4, PLEKHN1, PLEKHO1, PLEKHS1, PLK1, PLN, PLOD3, PLPP1, PLPP2, PLPP3, PLS1, PLSCR4, PLXNA2, PMFBP1, PMP22, PNMA1, PNPO, PODNL1, POLB, POLD2, POLG2, POLM, POLR1B, POLR1C, POLR1D, POLR1G, POLR1H, POLR2H, POP1, POP7, POU2AF1, POU2F2, POU5F1B, PPARD, PPARGC1B, PPAT, PPM1H, PPM1L, PPP1R12A, PPP1R12B, PPP1R12C, PPP1R14A, PPP1R14B, PPP1R16B, PPP1R35, PPP2CB, PPP2R3A, PPP2R3B, PRDM1, PRDX4, PRDX6, PREB, PRELID3A, PRELP, PREX2, PRICKLE2, PRICKLE3, PRKACB, PRKAR2B, PRKCA, PRKCB, PRKCE, PRKG1, PRMT3, PRNP, PROSER1, PROX1, PRR11, PRR36, PRR7, PRRT1, PRUNE2, PSAT1, PSD, PSMA7, PSPH, PSRC1, PTBP2, PTGER3, PTGER4, PTGS1, PTK2B, PTN, PTP4A1, PTPN14, PTPN21, PTPRC, PTPRH, PTPRM, PTTG1, PUS1, PUS7, PYCR1, QKI, QPCTL, QSOX2, QTGAL, RAB12, RAB15, RAB23, RAB27A, RAB30, RAB3B, RAB6B, RAB7B, RABEPK, RABGEF1, RACGAP1, RAD54B, RAD54L, RAE1, RALGAPA1, RAP1A, RASD2, RASGRP2, RASL12, RASSF2, RASSF3, RASSF5, RASSF8, RBBP8NL, RBM47, RBMS3, RBPMS, RCAN1, RCAN2, RCC1, RCCD1, RCL1, RCN1, RCSD1, RECK, RECQL4, REG1A, RELL1, RELL2, RERG, RETREG1, RETSAT, REV3L, RFC3, RFC4, RFX2, RGL1, RGMA, RGS1, RGS10, RGS2, RGS5, RHBDF2, RHBDL2, RHEBL1, RHOB, RHOF, RHOH, RHOJ, RHOU, RHPN1, RHPN2, RIMKLA, RIMKLB, RIOK3, RIPK2, RIPOR2, RMDN2, RNASEH2A, RNF11, RNF113A, RNF125, RNF144B, RNF152, RNF183, RNF32, RNF43, RNFT2, ROCK1, ROR2, RORA, RP9, RPIA, RPP25, RPS6KA5, RPS6KL1, RPUSD3, RPUSD4, RRP9, RSAD2, RSRP1, RTKN, RTL10, RTL5, RTL8B, RTN1, RUNX1, RUNX1T1, RUVBL1, S100A11, S100B, S1PR1, SALL4, SAMD10, SAMD4A, SAMD9, SAPCD2, SASH1, SAXO5, SAXO6, SCARA3, SCARB1, SCD, SCLY, SCML1, SCUBE2, SDC2, SDCBP2, SDK1, SEC14L2, SECISBP2L, SECTM1, SEL1L, SELENOP, SEMA3G, SEMA6A, SEMA6D, SEPTIN6, SERINC1, SERPINB8, SERTAD1, SERTAD2, SERTAD4, SETBP1, SETD6, SFMBT2, SGCB, SGCD, SGCE, SGK1, SGMS2, SGO1, SGPP1, SH2B3, SH3BGRL, SH3BP5, SH3TC2, SHE, SHMT2, SHROOM3, SHROOM4, SIAE, SIGMAR1, SIM2, SIPA1L2, SIRT1, SKA3, SKP2, SLC11A2, SLC12A8, SLC16A2, SLC16A9, SLC17A5, SLC19A1, SLC20A1, SLC22A17, SLC22A23, SLC22A3, SLC24A3, SLC25A15, SLC25A22, SLC25A23, SLC25A25, SLC25A4, SLC26A2, SLC26A3, SLC29A2, SLC2A13, SLC2A4, SLC30A4, SLC35D1, SLC35H1, SLC36A1, SLC37A2, SLC38A7, SLC39A10, SLC41A2, SLC49A4, SLC4A11, SLC51B, SLC5A6, SLC60A1, SLC6A6, SLC7A5, SLC7A6, SLC8A1, SLC9A1, SLC9A2, SLC9A9, SLCO2A1, SLCO4A1, SLIT3, SLMAP, SMARCA1, SMARCD3, SMCHD1, SMIM14, SMOX, SMPD1, SMPDL3A, SMTN, SMYD2, SMYD5, SNAPC4, SNPH, SNRK, SNTB1, SNX29, SNX9, SOBP, SOCS2, SOCS6, SORBS1, SORBS2, SORD, SOX4, SOX9, SP5, SP6, SPARCL1, SPART, SPATA33, SPDL1, SPECC1, SPEG, SPIN3, SPIN4, SPINDOC, SPINK5, SPNS3, SPOCK2, SPON1, SPPL2A, SPTBN2, SQOR, SRD5A1, SRI, SRMS, SRPX, SRPX2, SRSF5, SS18L1, SSBP2, SSC5D, SSPN, ST3GAL3, ST3GAL4, ST6GALNAC6, STAMBPL1, STARD13, STARD9, STC2, STIL, STIM1, STK17B, STOM, STON1, STRA6, STRIP2, STS, STX12, STX16, SUCLG2, SULT1A1, SULT1B1, SULT2B1, SUN2, SUSD6, SUV39H1, SUV39H2, SV2A, SVEP1, SVIL, SYNE1, SYNE3, SYNGR1, SYNM, SYNPO, SYNPO2, SYP, SYT11, SYT7, SYTL2, SYTL3, TACC1, TAF1A, TAF1C, TAF1D, TAF4, TAGAP, TAGLN, TAMALIN, TAMM41, TARBP1, TARBP2, TBC1D1, TBC1D24, TBC1D30, TBC1D9, TCEAL3, TCF21, TCF3, TCF4, TCF7, TCF7L1, TCIM, TCN2, TCP11L1, TDP2, TEAD1, TEAD4, TEDC2, TEF, TEK, TENT5A, TENT5C, TEPSIN, TESC, TESK2, TESMIN, TFAP4, TFB1M, TFCP2L1, TFR2, TG, TGDS, TGFB1I1, TGFBI, TGFBR3, TGIF1, TGIF2, THBS1, THEM6, THRB, THSD4, THUMPD2, TIAM1, TICRR, TIGD1, TIGD2, TIMP1, TIPARP, TJP1, TKT, TLCD1, TLN1, TMCC3, TMCO6, TMEM131L, TMEM132A, TMEM161A, TMEM171, TMEM216, TMEM236, TMEM243, TMEM25, TMEM37, TMEM41A, TMEM47, TMEM63A, TMEM74B, TMEM79, TMEM9, TMEM97, TMOD2, TMPRSS13, TMPRSS2, TMT1A, TMTC1, TMTC2, TNFAIP3, TNFRSF21, TNFSF12, TNFSF15, TNS1, TNS2, TNS4, TNXB, TOM1L2, TOMM34, TONSL, TOP1MT, TOR1AIP1, TOX, TOX2, TP53INP1, TP53INP2, TP53RK, TPM1, TPM2, TPSB2, TPX2, TRAF5, TRAIP, TRAK2, TRANK1, TRAP1, TRIB1, TRIB3, TRIM24, TRIM59, TRIM65, TRIP13, TRMT1, TRMT112, TRMT2A, TRMU, TROAP, TRPM6, TRPS1, TSC22D3, TSEN2, TSEN54, TSHZ1, TSHZ3, TSNARE1, TSPAN1, TSPAN11, TSPAN18, TSPAN7, TSPYL5, TSSK6, TTC28, TTC9C, TTF2, TTI1, TTK, TTLL4, TTYH3, TUBA1A, TUBB2A, TUBB6, TUSC3, TUT1, TXNIP, TYSND1, UBAC2, UBE2C, UBE2S, UBE2T, UBE3D, UBXN11, UCKL1, UGCG, UGDH, UGP2, UHRF1, ULK2, UNC5C, UNC5CL, UPF3A, UPF3B, UQCC6, USP2, USP53, USPL1, UTP14A, VAMP2, VAPA, VAT1L, VCAM1, VCL, VEGFA, VPS13D, VPS35L, VPS4B, VSIG2, VSIR, VSNL1, VSTM4, VWA2, WDFY4, WDR12, WDR27, WDR4, WDR5B, WDR62, WDR7, WDR74, WDR75, WDR77, WDR90, WFDC1, WIPF1, WLS, WNT2, WNT2B, WNT3, WSCD1, WWTR1, XDH, XKRX, XPNPEP3, XPO5, XPOT, XRCC2, YDJC, YEATS2, YJU2B, YTHDF1, ZBTB12, ZBTB4, ZBTB47, ZBTB7C, ZC3H8, ZC3HAV1L, ZCCHC24, ZDHHC9, ZEB1, ZEB2, ZFP64, ZFP69B, ZGRF1, ZMIZ2, ZMYND19, ZNF121, ZNF165, ZNF169, ZNF182, ZNF195, ZNF239, ZNF25, ZNF251, ZNF26, ZNF276, ZNF280C, ZNF3, ZNF304, ZNF331, ZNF407, ZNF443, ZNF473, ZNF485, ZNF514, ZNF572, ZNF575, ZNF587, ZNF692, ZNF696, ZNF7, ZNF703, ZNF717, ZNF74, ZNF761, ZNF783, ZNF785, ZNF789, ZNF792, ZNF841, ZP3, ZSCAN16, ZSCAN18, ZSWIM1, ZSWIM3, ZSWIM4, ZSWIM6, ZYG11B, ZZEF1

Column: Table_3.xlsx-Sheet1-Unnamed_9
Caption: Click here for additional data file
Genes (2085): A4GALT, ABCA5, ABCB6, ABCC10, ABCG2, ABHD3, ABI3BP, ACACB, ACADM, ACADS, ACAN, ACAT1, ACD, ACKR1, ACO2, ACP6, ACSL6, ACTA2, ACTG2, ACTN1, ACTR3B, ACTR5, ACVRL1, ADA2, ADAM28, ADAM33, ADAMDEC1, ADAMTS1, ADAMTS12, ADAMTSL1, ADAMTSL4, ADARB1, ADAT2, ADCK5, ADCY5, ADCY9, ADGRG1, ADGRL2, ADH1C, ADM, ADRM1, ADSS1, ADTRP, AFG3L2, AFMID, AGAP3, AGAP6, AGMAT, AGPAT4, AGR2, AGTRAP, AHCY, AHCYL2, AHNAK, AHNAK2, AIRIM, AJUBA, AKAP12, AKAP13, AKAP19, AKAP6, AKAP7, AKR1B10, AKT3, ALDOB, ALG3, ALKBH2, ALKBH6, AMOTL1, ANGPT2, ANK2, ANK3, ANKRD10, ANKRD12, ANKRD13B, ANKRD13D, ANKRD16, ANKRD44, ANKRD49, ANKS6, ANKZF1, ANLN, ANO9, ANPEP, ANTXR2, AOC1, AOC3, AP1S1, AP3M2, APBA1, APBB1, APBB1IP, APC, APLN, APOBR, AQP7, AQP8, ARFGAP1, ARHGAP10, ARHGAP15, ARHGAP25, ARHGAP39, ARHGAP42, ARHGAP44, ARHGEF18, ARHGEF19, ARHGEF25, ARHGEF26, ARHGEF37, ARHGEF4, ARHGEF6, ARID3A, ARL14, ARL4D, ARL6IP4, ARMC10, ARMCX1, ARNT2, ARPIN, ARRDC4, ASAP3, ASB2, ASCL2, ASNS, ASPHD1, ASPM, ASTN2, ASXL1, ATAD2, ATAT1, ATF3, ATG9B, ATOH8, ATOSA, ATOSB, ATP11A, ATP2A3, ATP2B1, ATP2B4, ATP5F1A, ATP6V1C2, ATP6V1E2, ATP6V1F, ATP8B1, ATXN7L2, AUNIP, AURKA, AVPI1, AXIN2, AXL, AZGP1, B3GALT5, B3GNT5, B3GNT7, B4GALNT3, B4GALT1, BAG2, BCAR3, BCAS1, BCL10, BCL2, BCL2L1, BCL2L2, BDKRB2, BGN, BHLHE41, BICDL1, BIRC5, BLOC1S3, BLVRA, BMAL2, BMERB1, BMP2, BMP2K, BMP7, BMPR1A, BNC2, BOC, BOD1, BOP1, BORA, BRAT1, BRCA1, BRCA2, BRICD5, BTC, BTG2, BTK, BTNL8, BUB1, BYSL, C15orf62, C19orf53, C1orf115, C1orf21, C1orf35, C2, C2orf15, C3orf18, C3orf52, C3orf70, C4BPB, C5orf34, C7, CA12, CA2, CAB39, CACNA1C, CACNA1D, CACNA1H, CACNA2D1, CACNA2D2, CACNB2, CAD, CADM1, CALD1, CALM1, CAMK2D, CAMK2G, CAMK4, CAP2, CAPN10, CAPN12, CAPN13, CAPN2, CARD14, CARMIL3, CASD1, CASZ1, CAV1, CAVIN1, CAVIN2, CBX2, CBX3, CBX4, CBX6, CBX7, CBX8, CC2D2A, CCDC136, CCDC137, CCDC150, CCDC34, CCDC57, CCDC68, CCDC69, CCDC78, CCDC86, CCDC9B, CCL21, CCNB1IP1, CCND1, CCNE1, CCNF, CCNG2, CCNI2, CCNL2, CCNO, CCNYL1, CCR7, CD163L1, CD180, CD1D, CD209, CD247, CD36, CD37, CD3E, CD46, CD48, CD52, CD59, CD79A, CD79B, CD83, CD99L2, CDC25B, CDC25C, CDC42BPA, CDC42EP3, CDC45, CDC50B, CDC6, CDCA3, CDCA5, CDCA7, CDH3, CDK1, CDK10, CDK4, CDK5, CDK5RAP1, CDK8, CDKN1A, CDKN2B, CDKN3, CDON, CEACAM1, CEACAM7, CEL, CELF2, CELSR3, CEMIP, CENATAC, CENPA, CENPF, CENPI, CEP72, CEP83, CEP95, CES2, CES3, CFAP157, CFAP251, CFAP263, CFAP68, CFAP92, CFB, CFD, CFL2, CGN, CGREF1, CHAC1, CHADL, CHCHD6, CHD3, CHD7, CHI3L1, CHL1, CHMP1B, CHMP4C, CHP2, CHPF, CHST15, CHST2, CHTF18, CIBAR1, CIMIP2C, CIPC, CITED2, CKAP2, CKAP2L, CKMT1B, CKS1B, CKS2, CLBA1, CLDN1, CLDN2, CLDN23, CLDN5, CLEC3B, CLIC2, CLIC6, CLIP3, CLK2, CLMN, CLMP, CLPB, CLU, CMBL, CMSS1, CMTM8, CNKSR1, CNN1, CNNM2, CNNM4, CNRIP1, CNST, COL11A1, COL14A1, COL27A1, COL4A5, COL7A1, COMT, COX19, COX7A1, COXFA4L3, CPA3, CPAP, CPEB2, CPEB3, CPEB4, CPED1, CPM, CPNE1, CPNE5, CPNE7, CPNE8, CPOX, CPQ, CPSF1, CPXM2, CRACD, CREBZF, CREM, CRIPTO, CRISPLD2, CRY2, CRYAB, CRYBG3, CSE1L, CSF1, CSKMT, CSPG4, CSPP1, CSRNP1, CSRP1, CST1, CSTF1, CTHRC1, CTSF, CTSS, CTU2, CXCL12, CXCR4, CXXC5, CYBRD1, CYGB, CYLD, CYP27B1, CYP2B6, CYP2S1, CYP4F3, CYRIA, CYTH1, DAAM1, DAAM2, DACH1, DACT3, DAPK1, DARS1, DBF4, DBF4B, DBNDD1, DCAF13, DCAF15, DCLK2, DCN, DCUN1D5, DDIAS, DDN, DDR2, DDX11, DDX27, DDX31, DDX39B, DDX55, DDX56, DENND2A, DENND2B, DENND5A, DES, DFFB, DGAT2, DGLUCY, DHCR7, DHDDS, DHRS9, DHX34, DHX35, DIAPH3, DIP2C, DISP1, DISP2, DIXDC1, DKC1, DLC1, DLL4, DMD, DMPK, DMXL1, DNA2, DNAAF11, DNAAF5, DNAAF9, DNAH1, DNAH14, DNAI4, DNAJB5, DNAJC18, DNAJC2, DNMT3B, DNTTIP1, DOCK10, DOCK2, DOCK6, DPEP1, DPH7, DPM2, DPYD, DSC2, DSCC1, DSN1, DST, DSTN, DTNA, DTNB, DTX1, DTX2, DTYMK, DUS1L, DUS3L, DUS4L, DUSP1, DUSP5, DXO, DYNLT2, DYSF, DZIP1, E2F1, E2F5, E2F7, EAF2, EBF1, EBF4, EBPL, ECE1, ECE2, ECI2, ECT2, EDEM2, EDIL3, EDN3, EDNRB, EFNA3, EFNA4, EGFR, EHBP1L1, EHD2, EHMT2, EID1, EIF2S2, EIF3E, EIF4E3, EIF4EBP1, ELL2, EME1, EMILIN1, EML1, EMP1, EMP3, ENC1, ENDOD1, ENGASE, ENTPD5, ENTPD8, ENTR1, EPAS1, EPB41L3, EPHA1, EPHA10, EPHA2, EPHA4, EPHB4, EPHX4, EPM2A, EPOP, ERC1, ERCC6L, ERGIC3, ERLN, ERRFI1, ERV3-1, ESM1, ESPL1, ETFDH, ETHE1, ETV4, ETV7, EVA1A, EVI2B, EVPL, EXO1, EXOSC2, EXOSC3, EXOSC4, EXOSC5, EXOSC8, EZH2, EZR, F13A1, F2RL1, F2RL3, F3, F8, FABP2, FABP6, FAM107A, FAM107B, FAM114A1, FAM13B, FAM161B, FAM193B, FAM217B, FAM227A, FAM229B, FAM89A, FANCA, FANCB, FANCF, FAS, FASN, FASTKD4, FAT4, FAXDC2, FBF1, FBL, FBLIM1, FBLN5, FBXL5, FBXL6, FBXL7, FBXO30, FBXO32, FBXO41, FBXO5, FCGBP, FCHO1, FCMR, FECH, FEM1C, FER, FERMT1, FERMT2, FES, FEZ1, FFAR4, FGD4, FGF13, FGFBP1, FGFR1, FGFR2, FGFR4, FGFRL1, FGL2, FHIP1A, FHL1, FIRRM, FITM2, FJX1, FKBP5, FLNA, FLNB, FLNC, FLVCR1, FLVCR2, FMNL1, FMO5, FNBP1, FNIP2, FOLR1, FOLR2, FOSB, FOSL2, FOXF1, FOXF2, FOXN3, FOXO1, FOXP1, FOXP2, FOXP4, FOXQ1, FRMD3, FRMD4B, FRS3, FRZB, FTSJ1, FUCA1, FUT1, FXYD5, FXYD6, FYCO1, FZD4, GAB1, GABARAPL1, GABRE, GADD45A, GALK1, GALNT1, GALNT12, GALNT8, GAREM1, GARIN5A, GART, GAS7, GATD1, GCNT3, GCSAM, GDF15, GDPD2, GDPD3, GDPD5, GGCT, GGH, GGT6, GHDC, GIGYF1, GIMAP1, GINS1, GIT1, GJC1, GLI3, GLIPR2, GLTP, GLYCTK, GMFG, GNA11, GNA13, GNAI1, GNAL, GNAO1, GNAQ, GNAZ, GNB1L, GNE, GNG11, GNG2, GNG4, GNG7, GNL3, GNPDA1, GOLGA7B, GOLM1, GPA33, GPALPP1, GPD1L, GPD2, GPM6B, GPR143, GPR157, GPR183, GPR35, GPRASP1, GPRASP2, GPRC5A, GPSM2, GPT, GPT2, GPX3, GRAMD1A, GRAMD2A, GRAMD2B, GRB7, GREM2, GRHL1, GRHL2, GRHL3, GRIN2B, GRIN2D, GRINA, GRPEL2, GSN, GSTM2, GSTM3, GTF2IRD1, GTF3A, GTPBP3, GTSE1, GUCA2A, GUCY1A1, GVQW3, GYPC, H1-2, H2AC25, HACD1, HACD4, HAGHL, HAPLN1, HAUS5, HBB, HBEGF, HCFC2, HCLS1, HCN3, HDAC10, HDAC4, HDAC9, HERC3, HGD, HGH1, HHLA2, HIGD1A, HILPDA, HJURP, HK2, HKDC1, HLA-DPB1, HLX, HM13, HMCN2, HMGA1, HMGB3, HMMR, HNF1A, HOOK2, HOXB6, HOXB8, HOXB9, HPGD, HRCT1, HROB, HS3ST3B1, HSD11B2, HSD17B2, HSD17B6, HSD17B7, HSF1, HSF4, HSP90AB1, HSPA2, HSPB6, HSPB7, HSPB8, HSPD1, HSPH1, HVCN1, ICA1, ICA1L, IER5L, IFITM1, IFT56, IGFBP2, IGFBP6, IGLL5, IKZF1, IKZF3, IL10RA, IL11RA, IL16, IL1R2, IL20RA, IL6R, IL6ST, ILK, IMPDH1, INHBA, INKA2, INO80B, INO80C, INPP1, INPP5A, INPP5E, INTS13, INTS8, IQGAP2, IQGAP3, IRAG1, IRAG2, IRAK1, IRF2BPL, ISG20, ITGA1, ITGA5, ITGA7, ITGA8, ITGAL, ITGB3, ITIH5, ITM2A, ITM2C, ITPKB, ITPR1, ITPRID2, JADE3, JAG2, JAM2, JAM3, JAML, JAZF1, JCAD, JCHAIN, JMJD7-PLA2G4B, JMY, JOSD1, JPH2, KANK2, KAT2A, KAT2B, KATNB1, KCNJ14, KCNMA1, KCNMB1, KCNN3, KCP, KCTD1, KCTD12, KCTD13, KCTD9, KHDC4, KIAA0232, KIAA0513, KIAA1549, KIAA1614, KICS2, KIF12, KIF13A, KIF13B, KIF14, KIF18A, KIF18B, KIF1C, KIF20A, KIF2C, KIFC1, KIFC2, KIT, KIZ, KLF10, KLF13, KLF2, KLF3, KLF4, KLF6, KLF9, KLHDC8B, KLHL17, KLHL35, KLHL5, KLHL6, KNOP1, KNSTRN, KNTC1, KRT17, KRT19, KRT20, KRT23, KRT80, LACTB2, LAGE3, LAMA1, LAMA3, LARGE1, LARGE2, LAT2, LCP1, LDHD, LDLR, LDLRAD3, LDOC1, LEPR, LETMD1, LFNG, LGALS4, LGI4, LGR4, LHFPL2, LIFR, LILRB5, LIMA1, LIMD2, LIME1, LIMS2, LIPG, LIPH, LITAF, LIX1L, LMO2, LMOD1, LMTK3, LPAR1, LPIN3, LPP, LRIG1, LRP11, LRP8, LRRC19, LRRC61, LRRC8C, LRRK2, LRRN2, LRRN4CL, LSAMP, LSM7, LSP1, LTB, LTB4R, LTBP4, LTF, LUC7L3, LXN, LY6G6D, LYAR, LYL1, LYNX1, LYPD8, LYPLA1, LYST, LYVE1, LZTS3, MAB21L2, MACC1, MACROD1, MAD2L1, MAFF, MAGI1, MAGI2, MALL, MAMLD1, MAOA, MAOB, MAP1A, MAP1B, MAP4K1, MAP7D1, MAPK15, MAPK6, MAPK8IP3, MAPRE2, MARCHF2, MARCHF8, MARCHF9, MAST4, MATCAP1, MATN2, MBNL1, MC1R, MCAM, MCL1, MCM10, MCM2, MCMDC2, MCOLN2, MDFI, MEF2A, MEF2C, MEF2D, MEIS1, MEN1, MEST, MET, METAP1D, METTL1, METTL26, MEX3A, MFAP2, MFAP4, MFAP5, MFN2, MFSD12, MFSD6L, MICAL2, MIDEAS, MIER1, MIER3, MIIP, MKS1, MLLT11, MLXIPL, MMP11, MMP28, MMP7, MMRN1, MMS22L, MN1, MOB3A, MOB3B, MOCS3, MOGAT2, MPDZ, MPEG1, MPLKIP, MPP2, MRGBP, MRGPRF, MRI1, MRM1, MROH6, MRPL17, MRPL45, MRPL53, MRPS23, MSH5, MSRA, MSRB3, MST1, MSX2, MT1E, MT1F, MT1G, MT1X, MT2A, MTBP, MTCL1, MTERF3, MTFR2, MTG2, MTHFD1L, MTM1, MTMR10, MTMR9, MTRF1, MTURN, MTUS1, MUC12, MUC13, MUTYH, MXD1, MXI1, MXRA7, MYADM, MYBL2, MYC, MYH11, MYL6, MYL9, MYLK, MYO1A, MYO1C, MYOCD, MYOM3, MYZAP, MZT1, NAA10, NAAA, NACAD, NACC2, NANP, NANS, NAP1L5, NARF, NAT10, NAT9, NBEAL1, NBEAL2, NBPF1, NBPF19, NCAM1, NCAPH, NCKAP1L, NCOA1, NCS1, NDN, NDRG2, NDUFV2, NEBL, NEDD4L, NEDD9, NEGR1, NEIL3, NEK2, NEK3, NEK8, NELFA, NELFCD, NEO1, NEU1, NEU3, NEXN, NFASC, NFATC1, NFATC4, NFE2L3, NFIA, NFIC, NFKBIA, NFS1, NFXL1, NIBAN1, NIT2, NKD2, NKRF, NKX2-3, NLE1, NLRP3, NMB, NME1, NOB1, NOC3L, NOC4L, NOCT, NOD2, NOP2, NOP56, NOTUM, NPAS2, NPEPL1, NPFFR1, NPHP4, NPR1, NPR2, NPRL3, NPTN, NR2C2AP, NR3C1, NR3C2, NR4A1, NR4A2, NR4A3, NR6A1, NSUN5, NT5C3B, NT5DC2, NT5DC3, NTAQ1, NTHL1, NTMT1, NTN1, NUDCD1, NUF2, NUFIP1, NUP37, NUP43, NUP62CL, NXN, NXPE3, NXPE4, NXT1, OGFR, OGT, OLFM1, OLFML2A, ONECUT2, ORC2, ORC6, OSBPL1A, OSBPL3, OSER1, OTUB2, OXLD1, P2RX1, P2RY1, P2RY2, P2RY8, P3H1, P3H2, P3H4, PABIR2, PABPC1, PABPC1L, PABPC3, PACC1, PACSIN2, PADI2, PAFAH1B3, PAG1, PAICS, PALB2, PALD1, PALLD, PALM, PAMR1, PAPSS2, PAQR4, PAQR5, PARD6G, PARM1, PARPBP, PARS2, PARVA, PBX1, PBX3, PBX4, PBXIP1, PCDH7, PCED1A, PCGF1, PCGF2, PCID2, PCNX2, PCSK5, PCSK7, PCSK9, PDCD2L, PDCD4, PDCD5, PDE1A, PDE2A, PDE3A, PDE3B, PDE4D, PDE5A, PDE9A, PDGFRA, PDK4, PDLIM3, PDLIM4, PDLIM7, PDRG1, PDX1, PDZRN3, PELI2, PER1, PER2, PER3, PFDN4, PGCKA1, PGF, PGGHG, PGM1, PGM5, PHF14, PHLDB2, PHLPP2, PHYHD1, PIF1, PIGL, PIGU, PIK3CD, PIK3CG, PILRB, PIMREG, PINK1, PIP5K1C, PITPNM3, PITX2, PIWIL4, PJA2, PKIB, PKIG, PKP1, PLA2G10, PLAC8, PLAC9, PLAGL2, PLCD1, PLCD3, PLCD4, PLCE1, PLCG1, PLCG2, PLCL1, PLCL2, PLCXD1, PLEKHA8, PLEKHG4, PLEKHG5, PLEKHN1, PLEKHO1, PLEKHS1, PLK1, PLN, PLOD3, PLPP1, PLPP3, PLS1, PLXNA1, PLXNA2, PMFBP1, PMP22, PNMA1, PNPO, PODNL1, PODXL2, POLB, POLD2, POLG2, POLM, POLQ, POLR1B, POLR1C, POLR1D, POLR1G, POLR1H, POP1, POP7, POU2AF1, POU2F2, POU5F1B, POU6F1, PPARD, PPARGC1A, PPARGC1B, PPAT, PPFIA3, PPM1H, PPM1L, PPP1R12A, PPP1R12B, PPP1R12C, PPP1R13L, PPP1R14A, PPP1R14B, PPP1R16B, PPP1R35, PPP2CB, PPP2R3A, PPP2R3B, PPP3CB, PPP4R1, PRAP1, PRDM1, PRDX6, PREB, PRELID3A, PRELP, PREX2, PRICKLE2, PRICKLE3, PRKACB, PRKAR2B, PRKCA, PRKCB, PRKCE, PRKG1, PRKN, PRMT3, PRNP, PROSER1, PRR11, PRR19, PRR22, PRR36, PRR7, PRRT1, PRUNE2, PRX, PSAT1, PSD, PSMA7, PSMG3, PSMG4, PSPH, PSRC1, PTBP2, PTGER4, PTGIS, PTGS1, PTK2B, PTK7, PTN, PTP4A1, PTP4A3, PTPN21, PTPRC, PTPRH, PTPRM, PTPRS, PUS1, PUS7, PXMP2, PXYLP1, PYCR1, PYCR3, QPCTL, QSOX1, QSOX2, QTGAL, RAB12, RAB15, RAB23, RAB27A, RAB30, RAD54B, RAD54L, RAD9A, RAE1, RAMP1, RANBP17, RAP1A, RARRES2, RASD2, RASEF, RASGRP2, RASL12, RASSF10, RASSF2, RASSF3, RASSF6, RASSF8, RBBP8NL, RBCK1, RBL1, RBM47, RBMS3, RBPMS, RCAN1, RCAN2, RCCD1, RCSD1, RECK, RECQL4, REEP6, RELL1, RELL2, RERG, RETREG1, RETSAT, RFC3, RGL1, RGMA, RGS1, RGS10, RGS2, RGS5, RHBDF2, RHBDL2, RHEBL1, RHOB, RHOF, RHOH, RHOU, RHPN1, RHPN2, RILP, RIMKLB, RIMS3, RIOK3, RIPK2, RIPOR2, RMDN2, RMND1, RNASEH2A, RNF11, RNF114, RNF122, RNF125, RNF138, RNF144B, RNF152, RNF183, RNF32, RNF43, RNFT2, ROR2, RP9, RPGRIP1L, RPIA, RPL7L1, RPL8, RPN2, RPS21, RPS6KA5, RPS6KL1, RPUSD4, RRP1, RRP9, RRS1, RSAD2, RSL1D1, RSRP1, RTKN, RTL10, RTL5, RUVBL1, S100A11, S100A2, S1PR1, S1PR2, SACK1H, SALL2, SALL4, SAMD10, SAMD4A, SAMD9, SAMSN1, SAPCD2, SASH1, SAXO5, SAXO6, SCARA3, SCARA5, SCARB1, SCD, SCG2, SCIMP, SCIN, SCLY, SCML1, SCNN1B, SCP2, SCUBE2, SDC3, SDCBP2, SDK1, SECISBP2L, SECTM1, SELENBP1, SELENOM, SELENOP, SELL, SEMA3F, SEMA6A, SEMA6D, SEPTIN1, SEPTIN6, SERINC1, SERPINB8, SERPINH1, SERTAD1, SERTAD2, SERTAD4, SETBP1, SETD6, SFN, SGCB, SGCE, SGK1, SGMS2, SGO1, SGO2, SGPP1, SGSM1, SH3BGR, SH3BGRL, SH3BP5, SH3TC2, SHE, SHH, SHMT2, SHROOM3, SHROOM4, SI, SIAE, SIDT1, SIDT2, SIGMAR1, SIM2, SINHCAF, SIPA1L2, SIRT1, SKA3, SKP2, SLC11A1, SLC11A2, SLC12A8, SLC16A13, SLC16A9, SLC17A4, SLC17A5, SLC19A1, SLC1A1, SLC1A5, SLC20A1, SLC22A17, SLC22A23, SLC22A3, SLC25A12, SLC25A15, SLC25A20, SLC25A22, SLC25A23, SLC25A25, SLC25A39, SLC25A4, SLC26A2, SLC26A3, SLC27A5, SLC29A2, SLC2A13, SLC2A4, SLC2A5, SLC30A4, SLC35D1, SLC35H1, SLC36A1, SLC37A2, SLC38A5, SLC38A7, SLC39A10, SLC39A4, SLC3A2, SLC41A2, SLC44A4, SLC49A4, SLC4A11, SLC4A4, SLC51B, SLC52A2, SLC5A6, SLC60A1, SLC68A1, SLC6A20, SLC6A6, SLC7A5, SLC7A6, SLC8A1, SLC9A1, SLC9A2, SLC9A9, SLCO2A1, SLCO4A1, SLIT2, SLIT3, SLMAP, SMARCD3, SMCHD1, SMIM14, SMOX, SMPD1, SMPDL3A, SMTN, SMYD5, SNAI1, SNCG, SNN, SNPH, SNRK, SNRPD2, SNTB1, SNX29, SOBP, SOCS2, SOCS3, SOCS6, SORBS1, SORBS2, SORD, SOX17, SOX4, SOX9, SP5, SP6, SPAG4, SPARCL1, SPART, SPATA33, SPDL1, SPECC1, SPEG, SPIN3, SPIN4, SPINDOC, SPINK5, SPOCK2, SPON1, SPPL2A, SPTBN2, SPTBN5, SQLE, SQOR, SRD5A1, SRGN, SRI, SRPK1, SRPX, SRPX2, SRSF5, SS18L1, SSBP2, SSPN, ST3GAL3, ST3GAL4, ST6GALNAC3, ST6GALNAC6, STAB1, STAMBPL1, STARD13, STARD9, STC2, STIL, STIM1, STK17B, STK36, STOM, STON1, STRA6, STRIP2, STX11, STX12, STX16, STXBP5, STYK1, SUCLG2, SULT1A1, SULT1B1, SULT2B1, SUN2, SUV39H2, SVEP1, SVIL, SYNE1, SYNE3, SYNE4, SYNGR1, SYNJ2BP, SYNM, SYNPO, SYNPO2, SYT11, SYT7, SYTL2, SYTL3, TAF1A, TAF1C, TAF1D, TAF4, TAGAP, TAGLN, TAMALIN, TAMM41, TARBP1, TARBP2, TATDN1, TAX1BP3, TBC1D1, TBC1D24, TBC1D30, TBC1D31, TBC1D9, TBX6, TCEAL3, TCF21, TCF3, TCF7, TCF7L1, TCFL5, TCIM, TCN2, TCP11L1, TEAD1, TEAD4, TEDC2, TEF, TEK, TENT5A, TENT5C, TEPSIN, TESC, TESK2, TESMIN, TEX30, TFAP4, TFB1M, TFCP2L1, TFR2, TG, TGDS, TGFB1I1, TGFBI, TGFBR3, TGIF2, TGS1, THBD, THEM6, THEMIS2, THNSL1, THOC3, THRB, THSD4, THUMPD2, TIAM1, TICRR, TIGD1, TIMM50, TIMM8A, TIMP1, TIPARP, TIPE3, TKT, TLCD1, TLE1, TLE4, TLN1, TLR3, TLX1, TMCC3, TMCO6, TMEM131L, TMEM132A, TMEM139, TMEM147, TMEM161A, TMEM182, TMEM200B, TMEM216, TMEM220, TMEM236, TMEM243, TMEM25, TMEM41A, TMEM47, TMEM63A, TMEM68, TMEM74B, TMEM79, TMEM9, TMEM97, TMOD2, TMPRSS13, TMPRSS2, TMT1A, TMTC1, TMTC2, TMTC4, TNFAIP3, TNFAIP8, TNFRSF11A, TNFSF12, TNFSF15, TNS1, TNS2, TNXB, TOM1L2, TOMM34, TONSL, TOP1MT, TOP2A, TOR1AIP1, TOX, TOX2, TP53INP1, TP53INP2, TP53RK, TPM1, TPM2, TPSAB1, TPSB2, TPSG1, TPX2, TRAF5, TRAIP, TRAK2, TRANK1, TRAP1, TRAPPC6A, TRIB3, TRIM24, TRIM59, TRIM65, TRIP13, TRMT1, TRMT112, TRMT2A, TRMU, TROAP, TRPM2, TRPM6, TSC22D3, TSEN2, TSEN54, TSHZ1, TSHZ3, TSNARE1, TSPAN1, TSPAN11, TSPAN18, TSPAN2, TSPAN7, TSPYL5, TSSK6, TTC28, TTC9C, TTF2, TTI1, TTK, TTLL4, TTYH2, TTYH3, TUBA1A, TUBB2A, TUBB6, TUSC3, TUT1, TXLNG, TXNIP, TXNRD3, TYSND1, UAP1, UBE2C, UBE3D, UBXN10, UBXN11, UCHL1, UCKL1, UGCG, UGDH, UGP2, UGT2A3, UGT2B17, UHRF1, UNC5C, UNC5CL, UPF3A, UPF3B, UQCC1, UQCC6, USP2, USP53, USPL1, UTP14A, UTP25, UTP4, VAMP2, VAPA, VAT1L, VCL, VEGFA, VPS13D, VPS35L, VPS37B, VPS4B, VSIG2, VSIR, VSNL1, VWA2, WAS, WDFY4, WDR12, WDR27, WDR4, WDR5B, WDR62, WDR7, WDR74, WDR75, WDR90, WFDC1, WLS, WNT11, WNT2, WNT2B, WNT3, WNT5B, WSCD1, WWTR1, XDH, XKRX, XPO5, XPOT, XRCC2, XYLB, YDJC, YEATS2, YJU2B, YOD1, YTHDF1, ZBTB12, ZBTB4, ZBTB47, ZBTB7C, ZC3H12C, ZC3H8, ZC3HAV1L, ZCCHC24, ZDHHC9, ZEB1, ZFAND1, ZFP36, ZFP64, ZFP69B, ZFTRAF1, ZGRF1, ZMIZ2, ZMYND19, ZMYND8, ZNF121, ZNF165, ZNF182, ZNF195, ZNF202, ZNF215, ZNF239, ZNF25, ZNF251, ZNF276, ZNF280C, ZNF3, ZNF331, ZNF335, ZNF33B, ZNF354B, ZNF391, ZNF407, ZNF443, ZNF467, ZNF473, ZNF485, ZNF514, ZNF525, ZNF526, ZNF572, ZNF575, ZNF587, ZNF600, ZNF623, ZNF69, ZNF692, ZNF696, ZNF7, ZNF707, ZNF717, ZNF74, ZNF761, ZNF783, ZNF785, ZNF789, ZNF841, ZP3, ZSCAN16, ZSWIM1, ZSWIM3, ZSWIM4, ZSWIM6, ZYG11B, ZZEF1
